Paper: PMC12362095
Gene lists read by software from the paper's tables and supplementary files (Rummagene). Names were converted to human gene symbols, whatever the organism studied; row order is not kept.

Column: mmc1.pdf-8-pooled; mmc3.pdf-14-pooled
Genes (26): APOC1, APOC4, APOE, BCAM, BCL3, BIN1, BLOC1S3, CBLC, CELF1, CLPTM1, EXOC3L2, GEMIN7, MARK4, MS4A4A, MS4A4E, MS4A6A, MTCH2, NDUFS3, NECTIN2, NKPD1, PICALM, PPP1R37, PTPMT1, RELB, TOMM40, TRAPPC6A

Column: mmc1.pdf-8-NHW; mmc3.pdf-14-NHW
Genes (33): AGBL2, APOC1, APOC2, APOC4, APOE, BCAM, BCL3, BIN1, BLOC1S3, C1QTNF4, CBLC, CELF1, CLPTM1, CR1L, EXOC3L2, FNBP4, GEMIN7, MARK4, MS4A2, MS4A4A, MS4A4E, MS4A6A, MTCH2, NDUFS3, NECTIN2, NKPD1, NUP160, PICALM, PPP1R37, PTPMT1, RELB, TOMM40, TRAPPC6A

Column: mmc2.xlsx-S7-Unnamed_1
Genes (32): AGBL2, APOC1, APOC4, APOE, BCAM, BCL3, BIN1, BLOC1S3, C1QTNF4, CBLC, CELF1, CLASRP, CLPTM1, CR1L, EXOC3L2, FNBP4, GEMIN7, MARK4, MS4A2, MS4A4A, MS4A4E, MS4A6A, MTCH2, NDUFS3, NECTIN2, NKPD1, PICALM, PPP1R37, PTPMT1, RELB, TOMM40, TRAPPC6A

Column: mmc2.xlsx-S8-Unnamed_3
Genes (43): ABCA7, ABI3, ACE, ADAM10, ADD3, AGTPBP1, APOE, APP, BIN1, CASP7, CLIC4, CR1, DLGAP2, DMXL1, ERO1B, FERMT2, GLB1, HUNK, IGH, ITPR2, JAZF1, LMNTD1, MICA, MS4A6A, NCK2, PCNX1, PICALM, PILRA, PLCG2, PLEKHA1, PSEN1, RABGAP1, RAI14, RIN3, SLC17A6, SORL1, SPI1, TMEM106B, TPCN1, UNC5CL, WDR12, WNT3, ZBTB7C

Column: mmc2.xlsx-S9-Unnamed_3
Genes (76): ABCA1, ABCA7, ABI3, ACE, ADAM17, ADAMTS1, ANK3, ANKH, APH1B, APP, BCKDK, BIN1, BLNK, CASS4, CD2AP, CLNK, CLU, COX7C, CR1, CTSB, CTSH, DOC2A, EED, EPDR1, EPHA1, FERMT2, FOXF1, GRN, HLA-DQA1, HS3ST5, ICA1, IDUA, IL34, INPP5D, JAZF1, KLF16, LILRB2, MAF, MINDY2, MME, MS4A4A, MYO15A, NCK2, PLCG2, PLEKHA1, PRDM7, PRKD3, PTK2B, RASGEF1C, RBCK1, RHOH, SCIMP, SEC61G, SHARPIN, SIGLEC11, SLC24A4, SLC2A4RG, SNX1, SORL1, SORT1, SPDYE3, SPI1, SPPL2A, TMEM106B, TNIP1, TPCN1, TREM2, TREML2, TSPAN14, TSPOAP1, UMAD1, UNC5CL, USP6NL, WDR12, WDR81, WNT3

Column: mmc2.xlsx-S10-Unnamed_1
Genes (49): ABCA7, ABI3BP, ADGRG7, ANKRD30A, ANO7, AQP7, CCDC195, CLEC1A, CSHL1, CYB5D1, DHODH, DNAH14, EFCC1, FAM174B, FAM227B, GRAMD2A, HOXB7, MEAK7, MROH2A, MYOM3, NEU4, NMRK2, NR1H3, NT5DC3, NTN3, OR12D2, PCDHA8, PCDHB13, PNKP, PPDPF, PPIG, PPP1R16A, PTGER1, RGL3, RGS12, RIGI, RNF135, SCRT2, SH3PXD2B, SPHK1, TMDD1, TMEM168, TOMM20L, USP44, ZAN, ZGRF1, ZNF16, ZNF530, ZNF655
